Paper: PMC12064628
Gene lists read by software from the paper's tables and supplementary files (Rummagene). Names were converted to human gene symbols, whatever the organism studied; row order is not kept.

Column: 41061_2025_Article_505.nxml-Table_1-Name_of_the_host_gene
Genes (54): GPR137B, PTK2, FNDC3B, ERBIN, MBOAT2, RNF20, SLC26A7, TPT1, RALB, MAPK1, RAN, PAPPA, B2M, NOX4, TRRAP, ARID1B, CORO1C, EIF6, ASPH, FAM120B, LIN52, RPAP2, NUP214, ID1, MMP2, LIFR, KATNAL1, SORT1, TNPO3, CNIH4, SHKBP1, BPTF, SEC31A, SOX5, HIPK2, OGDH, MYBL2, PUM1, ALDH4A1, SMARCA5, SLC22A3, MFN2, PGC, FN1, CNOT6L, HARS1, ACVR2A, ZFR, BANP, CELSR1, NSD2, ZNF652, RASSF2, SLC30A7

Column: 41061_2025_Article_505.nxml-Table_1-Target_genes
Genes (40): PCDH10, SORT1, NOTCH3, EYA4, FOXO1, PRKAA1, CLU, CD274, PTEN, MACC1, CDCA3, TRIM44, APOA1, S100A9, B4GALT5, TIMP3, ONECUT2, IGF2BP3, PGK1, FTO, IGF1R, PPP2R2A, PPM1L, CCN4, E2F6, REV3L, BMI1, NUMB, PPARA, MYBL2, RAB5A, SMOC2, FOXM1, RAB27A, SOX4, COL1A1, WNT5A, MCUR1, API5, ARFGEF1
